Paper: PMC11015301
Source: Rummagene, which extracts columns of genes from supplementary tables. Genes are given as human symbols even where the study used another organism, and not in the table's order.

Column: bmjopen-2023-075796.draft_revisions.pdf-61-Unnamed_0; bmjopen-2023-075796.draft_revisions.pdf-165-Unnamed_0
Genes (16): RPS13, RPS15, RPS16, RPS17, RPS18, RPS19, RPS20, RPS21, RPS23, RPS24, RPS25, RPS26, RPS27, RPS28, RPS29, RPS5
